Source: Rummagene, which extracts columns of genes from supplementary tables. Genes are given as human symbols even where the study used another organism, and not in the table's order.

Genes (8): C4A, C2, C3, C5, C12orf57, C9, C7, C6
Column: rsta.2020.0257.nxml-Table_3-subject
Caption: **Table 3**  Characteristics of 20 reconstructed tetrahedral meshesC1C2C3C4C5C6C7C8C9C10

Paper: PMC8543046
